Paper: PMC9264899
Source: Rummagene, which extracts columns of genes from supplementary tables. Genes are given as human symbols even where the study used another organism, and not in the table's order.

Column: animals-12-01710.nxml--Gene_Name
Genes (13): EEF1G, ACTR3, SERPINB1, ANXA4, TPI1, PRPF19, CAP1, KRT77, ALDH9A1, ANXA2, AKR1A1, KRT20, G6PD
